Paper: PMC8071032
Source: Rummagene, which extracts columns of genes from supplementary tables. Genes are given as human symbols even where the study used another organism, and not in the table's order.

Column: pathogens-10-00476.nxml--Family
Caption: [36,37]. Some of these cytokines that are involved in SARS-CoV-2 are provided in the **Table 1**  List of cytokines, with their respective families, functions and cellular originIL-1IL-2IL-6IL-10IL-12IL-17IFN-IIFN-IIIFN-IIITNFCXCL10
Genes (7): IL6, IL2, IL17A, CXCL10, IL1B, IL10, TNF
